Paper: PMC11796180
Gene lists read by software from the paper's tables and supplementary files (Rummagene). Names were converted to human gene symbols, whatever the organism studied; row order is not kept.

Column: 13741_2025_Article_497.nxml-Table_6-Gene_symbol
Genes (14): AP2B1, CFL1, COL4A4, HLA-B, HSD17B6, HTR3B, MYLK, NRP1, RAB4A, SEMA4A, SHANK3, TLR2, VPS37B, WNT5A
